Paper: PMC3555838
Source: Rummagene, which extracts columns of genes from supplementary tables. Genes are given as human symbols even where the study used another organism, and not in the table's order.

Column: 2046-2530-1-10.nxml--Gene
Caption: In conclusion, four recent studies [**1**]  List of proteins localized to the transition zone involved in ciliopathiesMKS1TMEM216TMEM67CEP290RPGRIP1LCC2D2ATCTN2NPHP1NPHP4B9D1
Genes (10): B9D1, CC2D2A, CEP290, MKS1, NPHP1, NPHP4, RPGRIP1L, TCTN2, TMEM216, TMEM67
